Paper: PMC8202616
Gene lists read by software from the paper's tables and supplementary files (Rummagene). Names were converted to human gene symbols, whatever the organism studied; row order is not kept.

Column: medi-100-e26135.nxml--Gene_name
Caption: first queried DB with the selected MMPs and found 5 drugs (DB00786, DB07556, DB07926, DB0840**3**)  Targeted drugs for MMPs familySymbolMMP1MMP2MMP7MMP9MMP11MMP12MMP14MMP28
Genes (10): MMP2 MMP9 MMP12 MMP11 MMP24 MMP14 MMP7 MMP1 MMP28 MMP25

Column: medi-100-e26135.nxml--Key_TF
Caption: first queried DB with the selected MMPs and found 5 drugs (DB00786, DB07556, DB07926, DB0840**3**)  Targeted drugs for MMPs familySymbolMMP1MMP2MMP7MMP9MMP11MMP12MMP14MMP28
Genes (10): NFKB1 ETS2 SP1 ETV4 FOS JUN RELA MAZ SRF STAT3

Column: medi-100-e26135.nxml--Query_MMPs_8
Caption: first queried DB with the selected MMPs and found 5 drugs (DB00786, DB07556, DB07926, DB0840**3**)  Targeted drugs for MMPs familySymbolMMP1MMP2MMP7MMP9MMP11MMP12MMP14MMP28
Genes (8): MMP7 MMP1 MMP12 MMP2 MMP9 MMP14 MMP28 MMP11
